Gene lists read by software from the paper's tables and supplementary files (Rummagene). Names were converted to human gene symbols, whatever the organism studied; row order is not kept.

Genes (620): DKK1 TRAF3IP3 ARHGAP11B RPS6KA6 ARHGAP9 RFX7 METTL8 BIRC3 KIF4B INVS SHCBP1 ABHD11 KIF20B TNS3 ACOT12 TM4SF19 ERI1 ITK DTNBP1 CHM LIMS1 RAB8B VGF EEIG2 IL12RB1 ERLIN1 KCNV1 MLKL KCNAB2 TM7SF2 DDX60L LATS1 KIF11 NAIP FKBP14 KIF14 MINDY2 SLAMF6 NIN CD226 BLTP3B ABCC2 LILRB1 LRP12 TXNRD1 MAP1B RBBP8NL WDR83 KLHDC8B TNFSF8 RESF1 CALHM4 LRRK1 CYB561 PPTC7 TNPO1 RFFL KNL1 RECQL PTAFR BRCA2 CD86 KCNH7 TRRAP GNB4 SHARPIN ARHGEF4 CSF1R PMF1 GLB1L2 SLC7A5 RARB LCP1 SNX20 WASHC4 ZDHHC16 BMP2K KRT20 LYPLA2 CNTN1 RUMY4 TRAF3 RNF5 FAM110A ENOX1 MCM7 MECR SUZ12 RUNX3 DDX21 FNBP1 IREB2 ALG10 UCK2 BAD CRTAM GLA IL21R TLR7 ATM NCKAP1L NXPE3 MRPS26 SLC5A11 PCSK9 IL10RA BSCL2 FLG PDZD8 APBB1IP ASMT RELT LMTK2 PLIN3 EPB41L2 FLI1 TTL EOMES CD4 KLRK1 FMNL1 TMEM140 ACTR2 CHMP6 UBASH3A SBNO1 XRN1 ARHGAP25 TIGAR PREX1 HDGFL3 B3GNT8 ANLN PDLIM5 RAB3B FUBP1 BAIAP2L1 BICD1 RHOF SAMHD1 IGF2BP1 CTNNBIP1 TRAF1 AMDHD1 GPATCH2L PTPN7 ASPM GCG HPS5 STAMBPL1 LOX SIRPG TFRC LAP3 IPO8 CNKSR1 LRCH3 MAP7D3 FCGR3A HYI CMKLR1 RASA3 NLN HMBOX1 SLC38A1 KLRC4 NRROS P2RY10 P2RX7 PIK3AP1 LZTS3 PIK3R5 RASA2 SCLT1 DPP8 CCDC24 TLR10 ABCB1 NLRC5 PTPN11 SFTA2 SLC15A1 FLYWCH2 NCR1 SIGLEC10 IRF8 STRAP PRDX5 PLCXD2 EVI2B TRAPPC1 CCDC77 IKZF1 MKI67 RUBCNL RIF1 NCAPG MGAT5 KDM5A DENND5B SHISA9 NTSR1 SIGIRR NEMP2 TIGIT PLEKHO2 LACTB KPNB1 MFSD12 TAGAP STAB1 TCEA3 FER NKX2-1 CPLX2 ITGAL MCTP1 SLC38A7 ANKRD65 NABP1 GCLM DOCK10 STC1 LNPEP BBX KYNU CD68 PDE4B CRH HELLS PHLDB2 PTPN9 COL4A6 TAOK1 RNF167 DUSP5 PIK3CG GBP5 ZEB2 CMIP PDCD1LG2 CEP152 SELENOW CDIPT NBN ESCO2 ZNHIT2 MTIF2 RASGRP3 THSD7A HRG CLIP1 SLC36A1 CD109 PSMD11 IL7R FAM78A MAP3K20 ATF2 KIF18A SART3 IL15RA RALGPS2 HSD11B1L TMEM134 PIP4K2A PFKP GAS2L3 ABHD14A PPARGC1B SH2B3 CD180 MAP4K4 PLBD2 BSDC1 MPEG1 IMMT BNIP2 GALNT11 SSH1 DAW1 SLFN11 ARHGEF19 WHR1 MT1B CR1 PPP1R13B AK2 GPR141 CRB3 BIN2 STEAP1B JAK1 CYSLTR2 CD84 LARGE2 CACNA2D1 MTHFD1L CORO1C DSE PADI3 ERAP1 SLAMF1 PRRG1 DOCK2 ANKRD17 MITF CLCN3 ATP2B1 WEE2 ADAM10 GIMAP4 TEAD1 TSTD1 TLR4 CREG2 HELB PRSS8 WIPF1 ADAMTSL4 IRX5 MRO KCNH4 RELB CCDC88A GPRIN3 CD3G OVOL2 AOAH TMEM125 ASNS PARVB SYNE3 ITGB7 TMEM53 GFI1 SCIMP WDR76 FIBCD1 VGLL3 ZBTB38 LARP1 NTHL1 AP2B1 GRIN3A HAGH VRK2 GPR63 NEDD1 AGPAT2 CGAS CDV3 BTBD1 APOOL CACFD1 GPR174 ATP8B4 TMEM9 THSD4 STAT1 GIT2 SLC16A6 MAN2A1 PAK2 CCDC136 TNFAIP3 P2RX5 LPXN FOXP3 BACH1 NAPSA C3AR1 PEX11B SLCO2B1 NLRC3 CUTA CHD1 CCR8 PRRG2 FMNL3 BCAT2 ARHGAP30 ROCK2 GRAMD1B ZNF444 PLXNC1 M6PR ARHGAP11A POLR1A CTSL CSGALNACT2 TGM2 SIRPA TSLIG3B GPR55 ROGDI ORC1 ZFYVE21 KLRD1 CD80 GRAP2 DMXL2 IPMK SELPLG ADPRS SLC8A1 CHST11 SDS TRIP12 AKTIP ROBO1 ZBTB22 ZKSCAN5 PTPRC ETS1 CHADL LAPTM5 MAP3K2 INPP5K SLC39A4 CEP85L TOP2A THEMIS RAB35 EXO1 VWA1 GIMAP6 JAK2 MSANTD1 PRR15L CDCA2 GPRC5C LCP2 STK4 PLCG2 FAAH IRF1 KIF2A KIF4A CCR5 SH2D1B PSMD1 KLHL6 ARFGAP2 CYBB DEXI TAC1 AP4E1 NRCAM PIP4P2 CASP5 AGFG1 CSGALNACT1 ABCD2 HOXA6 AQR MOB1A ITGB1 SASH3 HSPD1 STRN TLE2 LRP8 RAB40C FGD2 STARD4 CUL4B BUB1B NFKB2 MIEF2 ASAP1 SBK2 SFMBT2 MAFB SIRPB2 PNPLA3 PHKG2 TBC1D4 FBXO30 SOD2 R3HDM1 GNA13 CD163L1 CD8A GAL3ST4 NKAIN2 TMEM52 CAV1 STK10 FYB1 CDC27 PTPMT1 AHSG SQOR GPR155 TMTC3 BTBD6 ITGA4 FGF2 PATL1 INTS13 KDF1 NCAPD2 FDX2 AKR7A2 SWSAP1 PTGS1 RING1 AKAP12 BMAL2 LAIR1 SERPINB9 IARS1 YPEL3 SLA ORMDL3 PTPRN DPM2 ST3GAL5 LOXL2 CSF2RB UBASH3B ABCE1 MOB2 KCNF1 UBTD1 ZKSCAN1 NCOA3 MPHOSPH9 ZWILCH NRG4 NWD2 FANCI CD53 ASXL2 ARHGEF6 TMOD3 GNG2 TMUB1 SLA2 LRCH1 PITHD1 PRC1 FAM199X DNAJC13 KLHL5 IKZF3 ARHGAP17 FOXM1 RAB39A PPP2R2C HDAC11 PRR11 SLAMF8 TECPR1 PLEK FPR3 CYTH4 LILRB2 LBR CD28 SRGN POPDC3 NEDD4 DUSP8 GTF2H3 RCSD1 TICRR RSPO3 BEST1 MALL CYP4F11 SLC20A1 EHBP1 SLC30A4 PYHIN1 ARSB PALM2AKAP2 WBP11 GTF3C3 RAB39B CES5A IL18R1 KCNT2 PPIP5K2 SAYSD1 EPSTI1 IL16 LACC1 MYO1F PITX3 PIK3R6 TLR1 TFEC SAMD8 RHBDD1 GBP4 IL2RA YIPF3 HASPIN CAMSAP3 CDCP1 DNAJB14 PPFIBP1 TLR8 DAB2 LILRB4 BCAM LVRN CD200R1 SAMD3 IL2RB BTBD9 SLC30A1 ABCC1 CENPI HOXD8 TRIML2 PCNX1 CDC6
Column: oncotarget-08-91860-s003.xlsx-K_All_genes_coexpress_with_TLR6-Gene_Symbol

Genes (5): TLR7 TLR1 TLR10 TLR4 TLR8
Column: oncotarget-08-91860-s003.xlsx-L_TLRs_coexpress_with_TLR6-Gene_Symbol

Genes (1117): NFATC2 LILRB2 NLRP3 LYL1 HNRNPL MCOLN2 TRAF3IP3 GGTA1 PVALB GIMAP4 CD52 GPR82 PLA2G7 NUTF2 CYBB RGS18 PELP1 CD40 FGD3 RECK MOB1A ST8SIA4 SLAMF1 MAST3 ADH1A CCL5 IRF1 PPP3R2 FFAR4 CD8B CSK PEMT ARSB CRLF3 SUFU TREM2 ARHGAP9 CARD16 HAVCR2 PIEZO2 FCRL3 BTN2A2 NAGK CCR2 BNIP2 KIF21B BTK GYPC CYLD GRIN3A SIRPD TMEM119 RAP1A TMEM236 ECM2 SYNPO2 FAT4 PSAP BHLHE22 JAML ABCD2 TRIM14 COTL1 THEMIS PIK3IP1 CREBRF PDCD1LG2 YPEL2 PSMD4 KLRB1 TYROBP NAGA LILRB1 ADGRG5 ACER3 GPR141 MFSD1 FLI1 PLB1 P2RY1 EVI2A NELFA BTLA LILRA6 SIGLEC14 LAX1 GPS2 GGA2 PIP4K2A SNRPA DOCK4 CASS4 CARD9 ETS1 GPR34 EIF5AL1 DPEP2 RCCD1 MEF2C CCL4L1 P2RY10 PARP8 OSBPL11 ZNF430 HLA-DRB5 AFF1 BLOC1S4 SNX2 C5AR1 CLDN7 COL6A6 CORO1A CASP10 P2RX7 S1PR1 PPM1M CTTNBP2NL SNRK TLE4 ICA1 PAPLN ABCG2 SLC1A3 C1R CORO1C HCST FHL1 TMEM106A TMEM121B ZMYND19 SPN ADA2 CD14 GALC CCR1 ADRB3 SHISAL2A LRRC25 MFNG HAPLN3 BUD23 FCRLA CPA3 NECAP2 MERTK PATL2 TNFSF12 ACAP1 LPCAT2 CXCR6 LDLRAD4 RCSD1 SFMBT2 ATP6V1B2 FUT7 PIK3R1 IL10RA HK3 NCKAP1L KCNAB2 MS4A2 NFAM1 LHFPL2 CNR2 DMXL2 DNAJC5B CYSLTR1 PTPRJ STAT5B KCNH4 RASSF4 PIK3AP1 PECAM1 PAX5 HCK ZNF438 TLR2 KIAA1755 FMNL3 GPR183 TMEM255A KLRK1 GIMAP6 OVOL2 CCDC24 ASB2 KLRD1 COLEC12 TNFSF13B RASSF2 ZFYVE26 SLFN5 ENTPD1 PRAM1 IFI30 MORC3 STAB1 MBNL3 MS4A6A RNF166 SLC8A1 FAM124B NCF2 ZNF175 CIITA CPED1 ITK MDH2 MRAS ADAP2 ARHGAP45 CCR7 ENPP7 GPR31 CD160 ZAP70 GSDMA STK10 MFAP4 CD163 DDR2 TLN1 C1QC CLEC9A TUFM GPATCH11 DMXL1 PAICS CD300A GMFG BIN2 PROX2 SIGLEC6 NELL2 HIVEP3 BDH1 TRAT1 ARHGAP31 JAK3 ZNF699 ANXA6 PFDN6 SIGLEC8 HPS5 STAT1 EBI3 MPEG1 TRAP1 TMEM229B LRRC8C ALG3 DBNDD1 CD48 GPR137B CD68 STAT4 TIGIT SELPLG CSF1R DLEU7 RNASE6 PRKCH MOXD1 RNF125 IL7R KIRREL1 GPR132 TMEM266 CD8A TGFBR2 SYK CXCL10 PRKG1 JAK1 ARHGAP18 ACTBL2 TRPV2 CD96 MCOLN1 EVI2B OLFML2B MYCBP2 DBH FCGR2A NEK1 SLCO2B1 MAP3K2 DNASE2 NFASC LBH LAP3 NT5C GJD3 CRTAM ZBTB46 APOC2 JAK2 SLC2A5 PCDHGB7 STAT5A LRRK1 RPH3AL TRAF3 CD3D LILRB3 CD86 CD2 SIRPB1 GNPTAB HTRA4 PACSIN3 EMILIN2 SLC36A1 HLX SERPING1 CYTH4 BHLHE41 IKZF3 HERC3 P2RY12 DOCK11 CD4 IL9R ITPR2 GFRA2 SIGLEC10 HLA-DRB1 GIMAP2 COMMD4 MAML2 WIPF1 RNPS1 NOL3 ZBP1 FCMR TAOK3 CD300LF ANO6 TNFSF8 HLA-DQA1 SUSD6 ABI3BP KCNJ10 STARD13 BTN3A2 TIPE2 RAC2 SLA2 STK4 CD53 SASH3 DDO PLCB2 GPRIN3 HAAO MYL6B CD84 POU2F2 RUNX1T1 UBASH3A ALOX5 BTN1A1 NDST2 ADAMDEC1 GIMAP8 PEAK1 TNFAIP8 SIGLEC1 PARD3B STX11 RSPO1 MS4A14 MYLK SETD6 XCL2 APOBEC3C SLC15A3 LILRA4 CLEC7A TMEM52B FCGR3A STAC HELB SCN7A HLA-DRA ATP10D POPDC2 CYRIA FRMD4A DENND1C N4BP2L1 IL12RB1 CTBP1 SH2D1A LIPA TSPAN33 LPAR5 CTSZ RASAL3 RAPGEF1 SAMD9L JAZF1 TTC24 GM2A ANKRD55 TNFRSF1B GPR84 SGCG NME8 MSR1 SIGLEC9 SLA HLA-DMA CXCL9 CD44 CTLA4 HPGDS SOWAHD DAB2 GNAI2 SP100 IL10 TLR6 KCNA2 PPP2R2B CD6 PTOV1 ZNF831 EPS15 BANK1 MYO5A BCL11B TNS3 PI4K2A HTR6 KCNK13 MEF2A FCGR1A LCP1 FGD2 NAIP CASP1 LACC1 PLEKHO1 DRD3 FASLG CCR4 SIRPA CSF2RB HLA-DPA1 TGIF1 KBTBD8 AOC3 CCR5 FAS EOMES MITF FCER1G MAFB ITGB2 ITGAM ZNF101 FLT3LG PRF1 SPATC1 GMIP MPDU1 GRAP2 EMC6 INPP4A HLA-DPB1 IQSEC1 S1PR4 APOBEC3G CARD8 NUB1 GPNMB WDR7 PTCRA SNRPE CD209 TGFB1 PMP22 XCR1 OLR1 RELT HGF FMO3 CCDC88A CD83 ESYT1 NIBAN1 CALHM2 TRANK1 IL4I1 SFXN4 MRPL23 LAPTM5 PDE5A PTPN22 PTGIR DCANP1 CNRIP1 C1QA TMEM150B IL18BP IGSF6 HVCN1 KCNA3 STARD8 ST3GAL2 CEP85L GBP5 ITGAX CALHM6 PSTPIP1 SCIMP CD37 MCAT IKZF1 CD300LB ABI3 KLHL6 ARHGEF6 POP5 EGR2 CD27 SH3BP1 SPI1 ACSM5 NCR3 MOSPD2 RESF1 GRN OGFRL1 CCL4 GNA13 CD40LG SAMSN1 SIRPB2 STAC3 YWHAE GAB1 ARHGEF3 FGR EPSTI1 CD247 CCL3L1 CEACAM21 TCF21 SENP3 FMO2 BEST1 TM6SF1 SNX29 SERINC1 ITGAD SYNE3 ST8SIA1 ZNF267 DENND4A PES1 SLC2A9 ARID5A NCF4 NIN GFI1 RASA2 ATG7 TESPA1 ZC3H12D ICOS TSPAN32 IL27 SNAI3 ALOX5AP PLEKHO2 P2RY13 FYB1 FCHSD2 IL16 RHOJ PLEK MAN1C1 IRF8 ITM2A PTPN6 MYO9B DEF6 MS4A4A EPM2A NTRK1 FKBP15 EPB41L2 APOBEC3D VAV1 S100Z MRPS9 PALM2AKAP2 CCL3 GPR55 SLFN12 DHODH CD69 GNGT2 NCOA4 LACTB SNX20 HS3ST3B1 TXLNB ABCA6 SIGLEC11 DENND1B TMEM131L PTGDS HLA-DOA ARHGAP15 CYTH1 MAP3K14 CD22 TMC8 TMEM86A RAB39A LMO2 PLXNC1 NPL DOK3 ARL11 MAF MGAT1 F13A1 SLC25A53 MPP1 FGD5 PTK2B TRIM22 GDF5 HEG1 FAM168A WDR73 LRCH1 HLA-E GCSAM RIC1 PTAFR SLAMF8 IGSF21 GIMAP5 MNDA TMEM205 EPCAM TLR1 PARVG PRDM1 FOXP3 ATXN1 ZCCHC24 LPAR6 PABPN1 UBE2L6 LYST KIF2A MAPKAPK5 FOXN3 ZNFX1 PEA15 CXCL12 AARSD1 MS4A7 CLEC4A RGL1 GLDN LRRN3 IL2 PLD4 NLRC3 TIMCC CAMK1G CD300C ZEB2 TBC1D4 CD74 DOCK10 GAS7 TRAF1 ADGRE1 AMPD3 RRAGC SIGLEC7 CX3CR1 TMOD2 SEMA4D NKG7 PIK3R5 NCR1 FMNL1 SLFN14 NEU3 PTGDR SDC3 IGFLR1 CSF1 CYP2U1 ACADVL ZNF423 RAB30 PLA2G15 TM7SF2 RASGRP4 GLIPR1 RHOH AP1S2 PRDX6 SPOCK2 FGL2 SYT11 CLEC17A CD33 TRUB2 SGTB ARHGDIB PKD1L3 HERC1 NR2F6 SLC7A7 AAK1 KCNJ5 GPR155 QKI SLFN11 PDE6G RASGRP3 SAMHD1 ARHGAP25 SPRED1 CD200R1 NAAA CD180 MYO7A CLEC1A SERPINB9 MEOX2 NCF1 HLA-DMB CSF2RA RTKN GPR25 PTPRC MKNK1 IL21R DUSP2 PARP14 GBP4 SLIT3 LY75 APOC1 CTSB CCR6 RNF130 APOL6 BCCIP CNOT6L SIGLEC5 ABCA1 PALD1 TEK ITGB7 TXNL4A ZBTB32 C1QB CTSC ATM AOAH SH3BGRL NGRN GBP1 CLEC10A POLR2H PLA2G2D PPP1R16B TNFSF18 NOL7 MAP3K1 APOE ACVRL1 RASGRP2 PTGER4 KIAA0040 TSHZ3 CTSS CLEC4C TCF4 BCL2A1 CD1D ICOSLG LGALS9 RAB8B ZNF692 SLC12A3 EIF5A ARF1 CREBL2 LST1 IL2RG DXO ICAM3 PVRIG BCS1L ACTR2 BLNK TIFAB NLRC5 KLRC4 LAIR1 PTPN7 PIK3R6 ERC2 TBC1D2B ZNF619 IRF5 LCP2 FCRL6 DOCK8 ATG4D DPYD IL1B PLCG2 HACD4 MARCKS ADRB2 RGL4 CD80 ITGA4 TKFC SPAG7 ZEB1 CYTIP HYPK LILRB4 FCN1 RGS19 PPME1 KAT2B STAP1 PLCL2 TNFAIP3 DAPP1 CR1 OSTM1 KDF1 AIF1 FLT3 GNG2 LITAF MICAL1 GZMK PLEKHA2 HERC5 SIT1 TAB2 PXK PRKCB PIK3CD B2M GNB4 SPARCL1 TLR8 CD244 HLA-B CD101 AGAP2 TPP1 PYHIN1 NAALADL1 IL17RA CYB561A3 SLC31A2 SLAMF6 LY86 XRN1 SMN2 DOCK2 MRPS18A WAS UBE2M RPP21 CASP5 MAN1A1 GPR65 PRCP HECA SSH2 ITGAL IL2RB GSTP1 FPR3 P2RY8 PFDN2 GPBAR1 FOLR2 LRP1 BTN3A1 SLC9A9 MAP4K1 FERMT3 CPVL PREX1 FCGBP RTP5 RASGEF1B VSIG4 METTL25B ARRB2 FPR1 GIMAP7 PSMB6 CACNA2D4 RUBCNL MILR1 AXL TBC1D10C MANBAL FNBP1 TLR4 IRF2 PTPRCAP CARMIL2 MAZ NUDT15 MRPS26 INPP5D LIMD2 ANKRD44 DOK2 GPR174 CD72 HAMP FH A2M AKNA RAB40C RHOG RIN3 SVEP1 APBB1IP CMKLR1 FCGR2C RNF213 RCBTB2 CXCR4 NME4 IL22RA2 FXYD7 SLC18A1 ADORA2A RTN1 ADORA3 PTPRO CAMK4 FCGR2B KLHL33 CORO7 JAM2 SH2B3 GRB2 CLNK CD5 RHBDD3 IFIT2 RGS1 LY9 ENG PUS1 SLIT2 IL2RA PTGS1 SSH1 ATP8B4 CSGALNACT2 SETX AP1B1 NTHL1 LAT2 LCK VCAM1 HCLS1 SP140 PLA2G4C SYNJ1 AHR NOTCH2 CD28 SNRPF PILRA PLCXD2 MRPS16 MYD88 PDCD1 ARHGAP30 ZNF366 DSE GLIPR2 LTA RAB33A CD3G EPB41L3 C3AR1 NLRC4 MARCO TMEM26 OSBPL8 APOL3 RUNX3 TAGAP NFKB1 PDF COQ9 CYSLTR2 PDE4B ACE TNF SLC29A3 MANBA ENPP2 CD226 CCSAP DRC4 CLEC5A CD163L1 SSTR3 VASH1 FAM78A CCRL2 PNPLA6 HRAS MRPS34 CRYBB1 ARHGAP17 PIK3CG CRHBP TBC1D9 NRROS PABPC5 TIMD4 OSCAR OLFML1 RASSF5 ITGA8 EVL HLA-DQB1 LILRB5 MAN2B1 PLXDC2 THEMIS2 SAMD3 GAL3ST4 COPZ1 PIGU GPR18 SH2D3C BTN3A3 ABCB1 PCNX1 SIRPG NOD2 GIMAP1 MOB3A HLA-DQA2 SUSD3 CCL8 GIT2 TTBK2 LNPEP OTUD1 NDUFS5 ABCA9 ADPRH PPP1R11 EEF1E1 MYO1F KLRG1 COL6A5 CD93 PRPF40B NLRP1 SELP MRC1 HSF5 GAB3 GSTM5 SETDB2 BMP2K LILRA1 ACP5 TTYH2 MGAT4A CBFA2T3 MUSK TALDO1 LIMS1 C7 GAPT KCTD12 CHRNA6 MAP3K3 LPXN CRACR2B FIG4 IQGAP2 GHRL TMEM140 SELENOP TFEC ADH1B CCR8 MLF2 CD3E
Column: oncotarget-08-91860-s003.xlsx-M_All_genes_coexpress_with_TLR7-Gene_Symbol

Genes (5): TLR8 TLR4 TLR2 TLR6 TLR1
Column: oncotarget-08-91860-s003.xlsx-N_TLRs_coexpress_with_TLR7-Gene_Symbol

Genes (978): HLA-DMB MAN2A1 RELT CMKLR1 HAPLN3 SUSD1 FMO2 IL7 GIMAP5 LHFPL2 MKNK1 PIK3CD IL9R NAGA TEK ARHGEF3 CLEC4C EPB41L3 PTGER4 RIN3 IL12RB1 RAB39A CD40 PLCB2 FGD3 IL1B DNAJC5B SLC2A6 ITGAE MAFB KLRB1 PKHD1L1 COLEC12 ALOX5 DOCK8 LILRB2 ICOS NFAM1 EPB41L2 SH2D1A LY86 SAMD3 TMEM52B PTPN1 ZNF80 DNASE2B IL18BP TBC1D2B SASH3 TBC1D10C ITGB2 NCKAP1L SLAMF7 HAAO MS4A6A RGS1 RASSF5 PATL2 MEI1 CSGALNACT2 PKD1L3 SIRPD SNX20 NCR1 PTPRCAP CXCL9 FAR2 CD6 HLA-B CREBL2 FLI1 GIMAP8 LAIR1 WAS ZNF366 IGSF21 APOL3 DCANP1 CD200R1 SGCG PLEKHO1 AQP9 ARHGAP15 STAT5A CD101 ALOX5AP F13A1 CD300LF IL16 PMP22 PTPN7 ZBTB32 MFNG PALM2AKAP2 PTPN22 SSH2 TMEM26 ADGRE3 P2RY8 UBE2J1 IRAK3 PSTPIP2 TMEM229B BIN2 NRROS RESF1 SOWAHD LRP1 PPP1R16B CD14 CD274 RAC2 TSPAN32 DNAJB14 NHSL3 ATG7 ZUP1 TLR6 ABCD2 PLA2G7 TRPV2 CSF2RB MAF TMEM140 RGL4 PTGS1 BMP2K TMEM150B MAS1 GBP1 GFRA2 CLEC9A SH2B3 RAP1A M6PR FGR MAP3K3 GAL3ST4 RGS10 LILRB3 ZNF446 GMFG DCSTAMP HCK ARSB SYK SLC36A1 VAV1 MMP19 IL21R SLFN12 ENG P2RX1 GM2A SLC9A9 GIMAP6 TNFSF18 CTLA4 GPR141 GPR55 APOL4 GPR31 PILRA CYB5R4 LRRC25 P2RX7 ACER3 SFT2D3 SGTB PTPRO FERMT3 FMNL1 ARHGAP9 CR1 CLEC1A GRB2 CXCR4 HECA ITM2A PNPLA6 RNF13 ITGAD NAAA CD200R1L S100Z AOAH MOSPD2 PIP4K2A PIK3R5 TRAT1 BTN3A3 MCTP1 HAVCR2 SEMA4D SLAMF8 FCGR2C PRKCB NKG7 AP1S2 GRN LCP2 GIT2 KDF1 IL2RA RAB33A GYPC ANKRD44 MITF STAC KCNJ5 MCOLN2 NME8 MMP12 MRC1 GBP5 PPP2R2B FCGR1A CD27 APOBEC3D RRAGC BTN3A1 CLNK CD300C SPATC1 CCL4L1 LAX1 MGAT1 CCSAP RP2 JAZF1 CLEC7A NCF4 SIGLEC5 CDX1 NLRP3 PVRIG OSCAR PDE4B MRAS COL6A6 ICAM3 STAC3 PIM2 GAPT CCR6 HCST SRGN FPR1 MCUB INPP5D DOCK2 EEIG2 ABCA1 CPED1 FFAR3 ZNF101 CD300LB CHRNA6 CASP5 DEFB107A GSTP1 PDCD1 LMO2 MILR1 ADAMTSL4 MPEG1 LIMS1 ARPC2 SGK3 PRF1 HLA-DRB1 LCP1 PTCRA RGS19 DOCK4 PXK SIGLEC10 DOK3 MMP25 TNFAIP3 SLC15A3 KLHL6 TBK1 HK3 VSTM1 MS4A4A TNFSF13B NELFA CCL23 GNGT2 GPRIN3 MS4A14 ARHGAP8 CD180 CD4 AGTPBP1 RHOG CYTIP SLA2 MCOLN1 LST1 AP1M2 CCL4 CD226 CORO1C SYT11 DSE DDO CD2 RASSF2 GPR183 TNFSF8 IFI30 GPATCH11 SCIMP TNFSF12 ADRB3 CD3G TNK1 CD163L1 KCNK13 QKI CLEC4A MSR1 CCR2 CTSB SPN RNASE2 LACTB CTSZ RASSF4 B2M CCR8 MAP4K1 CARD9 PELP1 PABPN1 POU2F1 OSTM1 GRAP2 SLC25A53 GZMA GJD3 ARRB2 IQSEC1 RAB32 IGSF6 HLA-E JAK2 FCN1 SH3BGRL CNKSR1 GALC C1QB TMOD2 DAB2 IL22RA2 CIITA CD83 CD5 CSF1R PLEKHO2 AARSD1 OVCH1 HTRA4 RASAL3 SLC25A40 RNF125 SAMHD1 CD160 HPGDS NCF1 LYN ZFYVE26 DAPP1 LIPN ZBP1 PTOV1 LILRA4 EPS15 FOXN3 ZEB2 TNFRSF9 WIPF1 DOCK11 LAPTM5 CTSC RNF166 CD80 GMIP RIC1 IL2RB SELPLG MS4A7 ACE GPR65 FGFR1OP2 CPVL CD37 GPNMB RNF130 ARHGAP25 APOL6 STX7 SLC31A1 HCLS1 TRIM11 HELB MYBPC2 PAPSS1 NAIP GPR174 SLA FLT3 HPS5 PLEKHA2 ZAP70 DPYD IFNGR1 OGFRL1 DNASE2 TESPA1 CXCR6 SIGLEC11 PRCP RNASE6 KLRK1 FCRL3 PDE6G HSD3B2 LIMD2 TNFRSF1B VCAM1 PI4K2A CCL13 CYP2U1 CEACAM21 ITGAM ACSM5 AGAP2 PLEK GIMAP4 GIMAP7 TENT2 HSD11B1 TFEC SIRPG CAMK4 LRRC47 ITGAL RCSD1 BHLHE41 FYB1 LITAF SP140 LILRB1 CD36 OSTF1 GRIN3A LY75 ABCG2 TRANK1 CORO1A PTGDR HLA-DOA RASA2 MFSD1 KBTBD8 GFI1 PIK3CG GZMH ARHGEF6 LPAR5 ARHGAP18 BCL2A1 TRAF1 SETD6 MYO7A LILRA3 RASGEF1B LILRB5 KLRG1 KCTD12 CYRIA IRF5 STARD8 TBC1D9 PREX1 ST3GAL2 MYD88 CD1D SLC38A6 NCF2 SPI1 SLC8A1 IL10 NPL CDK4 RUBCNL OSBPL11 CD72 TDO2 SIGLEC1 PLA2G15 NR1H3 CLC CD53 NCR3 LYL1 TRIM22 ESYT1 TRAPPC3L GLIPR1 CCR1 FCHSD2 ADAMDEC1 CXCR2 ABI3BP PPT1 CGAS ADGRG5 FCGR3B BTK MZB1 STK10 ITGAX RUNX3 ZYX CCL5 SLC29A3 PLCXD2 CLEC5A VASH1 PLXNC1 IL18RAP FCRL6 PIK3R6 WDR7 FGD5 RGS18 CRYBB1 COTL1 FNBP1 SSTR3 TPP1 ITGA4 CD28 FFAR4 SLC25A19 BTLA XRN1 CD86 TNFAIP8 PTAFR CD48 BNIP2 ZNF831 BEST1 HSF5 OTUD1 RTN1 LNPEP GBP7 PECAM1 GNG2 SNX2 CD44 SLFN11 SH2D2A MTMR6 KCNJ10 CRHBP NOL3 SIGLEC8 CFP TAP2 IL7R PLCL2 PSAP STK4 FHL1 APBB1IP JAML MERTK NLRC5 C1QA GNA13 GPR84 PARVG CYP27B1 SLC11A1 CD8B ACP2 TMEM106A PYHIN1 SPOCK2 HEXB P2RY12 LRRK1 RCBTB2 TNFRSF17 AMPD3 VSIG4 ADORA2A PSMB9 AP1B1 PLA2G2D OR6K3 RASSF8 PRSS16 CCL1 C3AR1 GZMK PIK3AP1 LY9 CD40LG SAMD9L IL3RA HLA-DPA1 ATP8B4 GPR34 TRAF3IP3 FOLR2 FCRL5 WARS1 ZNF699 LILRA5 ARHGAP31 HLA-DMA PPP1R18 LRRC8C CCL24 CD33 SAMSN1 MOB1A SDCBP S1PR4 OLFML2B FAM78A RAB30 LTA MSL3 ST8SIA1 ITPR2 CXCL12 C1QC ZNF444 UBD TIMD4 FCGR2A PRKCH FKBP15 FASLG CCRL2 EVL LAP3 GPATCH2L CXCL10 LILRA6 CYTH4 GSDMA CACNA2D4 ACP5 ADORA3 ARHGAP30 NEU3 WASHC4 IL27 ADGRE1 SERPINB9 TTYH2 IKZF3 NAGK DBNDD1 LILRA1 TMC8 NLRC4 P2RY13 SIGLEC14 HS3ST3B1 ZNF438 NFATC2 RASGRP3 MPP1 MICAL1 CD84 NOD2 JAK3 TNFSF13 RBBP8NL SLC7A7 KAT2B SPRED1 APOC2 OVOL2 IRF1 RASGRP4 FCGR3A APOE TREM2 GLIPR2 SERPING1 ARID5A GNB4 KCNAB2 IL21 P2RY14 MANEA TFRC RAPGEF1 IGFLR1 FOXP3 MCEMP1 NAALADL1 CSF2 MAN1A1 CARD16 HACD4 CALHM2 P2RY10 IL10RA FLVCR2 ST8SIA4 TMEM86A SLAMF6 BCL11B CTDSP2 OSM OLR1 CCL3 LACC1 XCR1 HLA-DQA2 HLA-DQA1 ENTPD1 SLC2A5 CORO7 ABCA6 SLC31A2 IL17RA GPBAR1 GPR18 CLEC6A GAS2L3 COL6A5 TFAP4 EBI3 UBASH3B CD3D MYO9B GPSM3 APOBEC3G CCR4 CASP1 AIF1 CSF2RA GIMAP1 NLRC3 SIT1 SLC1A3 RAB25 ARL11 LIPA KMO NIN FRMD4A RAP2A STX11 DPEP2 CD209 GGTA1 INTS13 FCER1G SIGLEC7 FGL2 OCSTAMP GNL2 THEMIS2 CCL3L1 NDST2 PLCG2 LYVE1 CD1B DKK2 TTC24 APOC1 TLR7 SYNE3 CCR5 HLA-DPB1 HMOX1 SIGLEC6 SNX10 CD74 DUSP2 CD52 PTPN6 TBX21 STK38L THEMIS GIMAP2 CD163 N4BP2L1 KLRD1 RAB40C ASB2 GPR155 NABP1 UBE2L6 CTSS LILRB4 EVI2B ADA2 IKZF1 SSPN CAND1 CCDC88A EPSTI1 MAN2B1 FPR3 TDRD6 CALHM6 TAGAP TIGIT GBP2 C5AR1 TMEM121B ENPP2 MATK CCL2 STAT4 SLC2A9 TLR1 PSTPIP1 NBN RHOH P2RY1 CLEC12A TMEM100 OSBPL8 IL2RG TIFAB SIRPA KLRC4 LPXN IFNG PTPRC ATP1A4 BTN2A2 CYBB DOK2 STAB1 SIGLEC9 CYSLTR2 NCOA4 MNDA NXPE3 LCK IL4I1 CLEC4G SLC12A3 XCL2 NECAP2 CD8A SNAI3 GNAI2 DOCK10 EGR2 CEP85L CNRIP1 GAB3 CD244 SLAMF1 EOMES UBASH3A CRTAM CLEC10A ATP6V0D2 PARVB LAT2 CLEC4D SIRPB1 CD69 ZNF267 MYO1F PLXDC2 CAPG MPHOSPH10 CD3E ACVRL1 IRF8 ACTR2 SLCO2B1 CD300A TMEM236 PDCD1LG2 FOXN2 TNF SIRPB2 TM6SF1 GPR132 EAF2 SMCO2 ACAP1 FAS ITK FCGR2B ATM STAT1 BST1 TIPE2 GBP4 GLDN DMXL2 CCDC24 MCAT LAG3 PRAM1 IL15 DRC4 TYROBP GPR82 RGL1 CCL8 PPM1M CYLD SUSD3 SFMBT2 CD93 RAB8B ETS1 SDC3 GPR137B PACSIN3 LPAR6 TGFB1 FPR2 PLA2G4C MGAT4A CRLF3 HVCN1 PRPF40B AKNA HLA-C BMAL2 CASS4 CD247 TBC1D4 MRPS35 TLR4 ADPRH SELENOP MYO5A GAS7 CD68 FMNL3 ADAP2 ICA1 FIG4 NR2F6 FGD2 TSPAN33 HLA-DRA EMILIN2 TNS3 PEA15 APOBEC3C CARD8 ABI3 ATP6V1B2 MARCO EVI2A PRDM1 RTP5 PLB1 CCL18 ITGB7 TPK1
Column: oncotarget-08-91860-s003.xlsx-O_All_genes_coexpress_with_TLR8-Gene_Symbol

Genes (458): SMAP2 IRF4 DLL3 TXLNB CAMK4 CLEC4C LTA ACKR1 ARHGAP25 CERK GRAPL FAM78A CEP128 VAMP1 EVI2B ZC3H12D GIMAP4 PTGDS CLSTN3 BLNK PIM2 TNFRSF17 CD28 MLXIP FGD2 ZBTB32 PDCD1 LPXN ADA2 SIRPG CCR7 IL10RA GRAP POU6F1 ZBP1 AKNA KCNA2 SSTR3 ATP2A3 ZAP70 MIXL1 TENT5C PIK3CD ARHGAP4 ZZEF1 P2RX5 TLE3 IKZF1 GRAP2 SLC25A53 ADORA2A SH2D1A TXNDC5 XCR1 NFAM1 PROX2 RAB30 LILRB1 RBP5 PARP15 BTN1A1 GZMM NXPE3 ICAM3 HVCN1 DOCK2 SERPING1 SDK1 FLT3 LOC728392 SLFN14 FERMT3 GMIP LRRK1 IL12RB1 KBTBD8 KRT2 CD3E DCANP1 NCF1 SH2D3C CD247 SLA2 MICAL1 BTK TAS1R3 RTP5 LCNL1 NUP210 ARHGAP15 GIMAP7 GP1BA NCKAP1L PPP1R16B BCL2 FCAMR GAPT PIK3CG GIMAP1 CD22 JAK3 CD40LG BFSP2 LAX1 PRKD2 S1PR4 AMPD1 CORO1A TAS1R1 CD6 DENND1C TNFRSF13C KLHL6 INPP5D NUGGC SHISAL2A ABCD2 FCRL1 CCR8 CD53 CCL19 TNFRSF13B CXCR4 BHLHE22 FCER2 EBI3 RASSF2 DUSP26 IL2RG VPREB3 ARHGEF6 NCR1 KEL DBH GPR18 RUNX3 ZCCHC18 GTSF1L MS4A1 ARHGAP45 GNG2 FCRL2 OR51D1 CALHM1 MGAT2 TIFAB CARMIL2 BCL11B CD72 ETS1 HTR6 NXPE4 P2RY8 DOCK10 DENND4B KIF21B CD27 KCNN3 GH1 TCL1A SCAMP5 XYLT1 ALDH1L2 GPR155 STAT5B PYHIN1 KCNAB2 TP53INP1 ANXA6 INPP4A TNFRSF8 P2RX1 PIK3R5 ADORA2B HEPN1 CARD8 IKZF4 MAN2B1 GIMAP5 NIBAN3 CXCR5 PTPN7 TBC1D10C CCR6 CXCR3 GPR15 TMC8 PLXNC1 HERPUD1 NRIP2 LEF1 CLNK SLC2A6 LRRC75A FCMR CPNE5 FCRL3 TUBB2B TAGAP CIC EBF1 VPREB1 SLAMF7 GIT2 NFATC2 PTGDR LOC728743 CADM3 SERPINF1 IKZF3 ZNF101 SP140 IL16 NLRC5 POU2F2 BTN2A2 FCRLA ITK SYNE3 CD1D ITGB7 GPR25 BACH2 CYLD PSTPIP1 MZB1 SERPINA9 GCSAM SPATC1 FCRL5 SPIB ICOS FGD3 CXCL13 ARID5A PRKCB ZNF80 RGL4 KDM4B IL18BP TRAF1 TIPE1 FMNL1 SPOCK2 ZNF275 SAMD3 DTX1 PAX5 SPR SOWAHD DEF6 PLA2G2D AICDA RAB33A SLC2A5 CR2 TPTE2 BIN2 STARD5 TRAF3 UBASH3A CNGA3 FDCSP CTLA4 FASLG KCNH4 SPN TCF7 TBC1D9 HTRA3 UTS2B NCR3 P2RY10 LILRA4 HSF5 KIAA1755 ASB2 CD5 FOXP3 TRAT1 ITGAL ABI3 WDFY4 SEMA4D ARGFX ABCB1 CD2 RNF122 GNB3 PRDM1 KCNJ10 CCR2 SIT1 STAP1 PATL2 KDM2B THEMIS GAS7 BANK1 FXYD7 PLCG2 WAS TNFRSF4 CYSLTR2 MAP3K12 IQSEC1 PDK1 PTK2B FAM163A DCHS1 GBP5 DERL3 INSR MEF2B RAB39B DDHD1 TNFSF8 TTC24 LY9 STK10 GZMK IRF8 BOC FLT3LG MAP3K14 GFI1 STK4 ARRDC5 RAC2 ARHGAP9 RASGRP3 ENPP7 EVL LINGO3 SLC12A3 MAP4K1 TIGIT BTLA RUBCNL GJD3 RELT PLCL2 ARHGAP30 RAPGEF1 CCDC88C HCLS1 MOB3A CRYBA4 SEL1L STAT5A NIN DCC HSD17B13 NLRC3 LCK BLK HLA-DOB CD37 MUSTN1 CD19 CYTH4 TESPA1 DOCK8 FLI1 RASAL3 RASGRP2 KCNA3 AGAP2 LIMD2 ST3GAL2 DZIP1L CD79A KLHL14 MFNG CD180 IL21R PVRIG GPR174 RHOH CR1L TRIM69 FAM53B OR6S1 POU2AF1 IL4I1 CYTIP NLRP1 ACAP1 ZNF831 CLEC17A TRAF3IP3 SSH2 ESR2 HSH2D RIPOR3 LRRC14B FMNL3 CD226 RCSD1 WIPF1 NPPC FNBP1 HAPLN3 ENTPD1 ABI3BP SNX20 DOK3 SASH3 UBE2J1 SIGLEC10 IL2RB GP5 MAST3 CCR5 EMILIN1 SLAMF6 PAPLN CD3G PNPLA7 KIAA0930 SLAMF1 PNOC TMEM266 PREX1 LYL1 RET ELL TCF4 PTPRCAP GYPC CBFA2T3 TSPAN11 VASH1 SCIMP SH2D2A CD3D FCRL4 LTB TMEM229B EOMES CSF2RB ASCL1 KLRB1 PTPRC GIMAP6 SNAI3 MYO9B GPR55 TNFRSF1B PTPN6 CEP85L CNR2 MEI1 SFMBT2 ADGRG5 MYO1F CRB2 CD79B
Column: oncotarget-08-91860-s003.xlsx-Q_All_genes_coexpress_with_TLR9-Gene_Symbol

Genes (292): CCR6 GLYATL1 TAL2 SPDYE3 TESPA1 CD27 HMSD RELL2 ICAM3 OLFM3 LY9 PAQR3 IFRD1 P2RY10 TMEM168 GMCL2 RPRML TNFRSF13C CD2 FCRL1 ACKR1 DOK1 USO1 FDCSP CD247 HSF5 GAL3ST2 LILRA4 OR5M1 SV2B CXCR5 CNTNAP3 BTLA RBP5 CLEC9A IL16 LTA MAP2K6 CLEC10A AGFG2 TLR6 NCR3 HHEX PTPN7 CD37 PYHIN1 NUP54 CELA3A COL4A6 FCAMR VRK2 ALDH1A1 FCRLA DPP10 FCRL3 RESF1 ITM2A CLEC17A KLRB1 APOBEC1 CD3E STAP1 BRI3 KCNT2 DIAPH2 ADORA2A ARHGAP15 TCL1A LSAMP SHISA9 ALDH1A2 CD19 BTK ARHGAP25 RUBCNL MINDY3 CCDC110 GLYATL3 CCL19 SLC25A13 CDC6 BFSP2 ETAA1 GP1BA CD40LG UTS2B IKZF1 MGAT4C LAMTOR4 CPLX1 TRAF3IP3 GIMAP2 ADD2 BANK1 SDAD1 SIT1 TAC1 DCUN1D4 IRF8 TRRAP KCTD16 ZNF3 ZKSCAN1 SPIB NIBAN3 LBR UBASH3B QRSL1 SLC23A1 TECPR1 AHSG MCOLN2 BAIAP2L1 CORO1A SHISAL2A FCER2 ARHGAP9 DNM1 GAPT MAP4K1 ASNS CHN2 HAAO SHC4 OPN1MW CES5A HDAC9 IL1RAPL2 UBASH3A GZMK HRG FNDC8 SSX3 LYRM7 MEPCE BLK EVI2A ANXA3 ZNF101 PVRIG AP2B1 SCRN3 PVALB TAGAP G3BP2 BRS3 THAP6 SELL PNLIPRP3 RCSD1 CXCL13 CWH43 CR2 MMP7 JCHAIN MS4A1 PDAP1 ZCCHC18 CD79B GFPT1 PRCD BMP2K SCGN CDC14A APOBEC3G MITF CD1D SLC9A2 AMBP CNR2 ZBED8L PTPRCAP TBC1D10C ZBTB32 ORMDL1 ZNF277 FCMR FCRL4 KBTBD8 ABCD2 CALB2 TIFAB CD22 VCX3B CCDC136 CFAP36 MSL3 TAF6 PEX1 ZKSCAN5 TEX11 RFFL CD52 KRT20 DLX6 TLR1 CLEC2D SLAMF6 PIP4P2 SPATA7 CRABP1 MCM7 LTB ZAP70 DCK TRIB3 CRYBA4 ACAP1 HDGFL3 PCYOX1L PCDHAC2 ZSCAN21 ZNF394 ABI3BP GMFG ME1 GIMAP7 CAV1 TES SLC5A11 SUZ12 SLC17A4 GTPBP8 HSD3B2 BCL2L14 CD3D GCLM CAMK4 OLIG2 NWD2 GCSAM GZMM CD24 SH2D1A KCNV1 PAX5 VPREB3 RAB33A PTGDS MDH1 THEMIS MGAM2 TPH1 NXPE3 B3GNT2 CD48 TMEM97 GPR65 TANK RASGRP2 CCR7 UPK1B TMEM17 CCT6B RGL4 PADI3 SERPINA9 RAB39B NRCAM CT47A1 EVI2B TRAT1 CCDC190 COPS6 ABHD3 LMTK2 IL2 EAF2 KRIT1 RBM48 AFTPH N4BP2L1 ASB2 ICOS GPR174 TRIM4 IZUMO1R LYSMD2 CRCP GPR18 KLRG1 LYZL2 PTPRC SLC28A2 WEE2 F5 RAB3B PRSS41 TNFRSF13B SASH3 P2RX5 SLAMF1
Column: oncotarget-08-91860-s003.xlsx-S_All_genes_with_TLR10-Gene_Symbol

Paper: PMC5696147 (part 2 of 2)
